Paper: PMC6790563
Source: Rummagene, which extracts columns of genes from supplementary tables. Genes are given as human symbols even where the study used another organism, and not in the table's order.

Column: FEB2-593-2574-s001.xlsx-Supplementary_Table_1-Gene
Caption: miRNet (https://www.mirnet.ca/) 17 and identified 1711 predicted targets of the three downregulated miRNAs (Table **S1**)  Table S1. Predicted targets of three downregulated miRNAs obtained from miRNet database (n = 1711). Table S2. Predicted targets of six upregulated miRNAs obtained from miRNet database (n = 1418)  Click here for additional data file
Genes (1705): PLXNA3 ZNF208 NACC2 SREK1IP1 DCP2 APOBEC3F GJA1 CHN1 TUSC2 TATDN3 KIF2C SLC37A3 TRAP1 FBXL19 ARPC2 CNIH1 TRIM63 AAGAB SDHD DYRK1A WDR18 MAP2K4 PNRC2 PTAR1 RANGAP1 SMG1 RP2 CLDND1 ZNRF3 KDM3B MFF MTFP1 ATG16L1 RBM28 RBPJ UFSP2 ZFYVE21 NFYB TESK1 NUP153 CXCL8 CPTP NRAS NUDCD3 BTRC SLC39A6 CDC25A TLR6 PPP1R3G FOXA1 ARHGAP12 EIF4B XIAP CYP7A1 MRPS16 SLC6A6 ZNF620 RRAGD PRPF8 MYCBP2 ACTR1A USP5 STARD7 RABGAP1 PDZD8 SLC25A32 TRMT61A CHEK1 TNPO1 C8orf58 AP3D1 B4GALT2 CHST9 ZWINT ZNF276 PBLD SUCLG1 BLTP3A NDUFA7 ABCA3 DYNC1H1 MYO1C SUGP1 SNN NRXN3 PDIA3 VANGL2 PELP1 CDH1 CC2D2A PTK7 BBX SCD SAP30 BPTF TMA16 SYNCRIP MTMR14 ZNF420 RPL18A NPNT TONSL PKM FYCO1 TOR4A PLAG1 ZNF607 HSD17B12 AK2 NPC2 POM121C PITRM1 CXCL16 ATP11A MCL1 SOCS5 KHDRBS1 NSF CLN8 TNFAIP3 PSMD11 SIRT1 ZBTB34 HMGCR CCDC171 WNT5A SMAD5 POLRMT SEC24A PANK2 ARL2 CAPZB PRKCA ACSS3 HADHA RCAN1 EIF3C SPATA13 TXNIP GCHFR DHX8 CYP2C19 VHLL MRPL19 SNTG1 RBL2 FKBP8 RANBP2 HDAC1 PTS ARID1A GOLGA8J USP34 RTL10 ZNF704 FHOD1 MTAP RPL15 LDHB ZNF578 VDAC2 HIPK1 ZBED2 MYO5C PPP2R2A SLC2A6 POLR3A TRAPPC11 TET2 NHS KIAA1671 TBCEL KIAA1586 NAB1 HERC1 GTF2E1 HOXC8 KLHL42 FKBP4 EIF6 FLNA GTF3C1 MMGT1 KPNA2 HBB RPL24 POGZ MT-CO1 CEP20 RNF44 MT2A AMOTL1 EIF3G CNN2 RPS3A RPS4X KLHL14 TMEM64 MDN1 KDM6B TBCA HELQ MPP1 SLC33A1 DENND2C KLHDC10 MSL3 ZSCAN12 RNF111 SPOCK2 TRIP12 PURG PPAN CARM1 PAWR BCL2 RPL22 CYRIA ABCD1 TWF1 CYB5R3 NKAPD1 WIPF2 SLC12A5 PEX11B ZNF98 ABCF2 RASA3 NKAP H2AC4 ZNF492 TMEM160 MAP1LC3B DHX30 MYO19 FCHO2 ATM CLTA SIPA1L1 BCL2L11 HMGCS1 SURF4 CMTM6 EXOSC6 PEBP1 VAV3 CEP97 PHLPP2 GEMIN2 SUCLG2 SNRPD1 SCAF8 MYH2 YWHAQ DNAJC21 RABGGTB CAD AIDA GPBP1L1 OCIAD2 GFPT2 RPLP1 CTDSPL TUBA1C SIN3A RCN3 USP13 ZFP62 CDS2 TBC1D8 SHE SNU13 SLC8A1 ICAM1 GLO1 DAZAP2 PKNOX1 UNC13B ISM2 ZNF257 CCDC57 IPO5 PBX2 MAP3K6 RPS15A LEMD2 CSDE1 MRPL2 EPHB2 KIAA1958 RNH1 CNR1 GGA3 SLAIN1 NLGN4X BCS1L CARS1 PTGFRN DHX16 ZNF273 NCAPG2 MYO5A EN2 ZNF460 RIC8A PIGS SUPT16H GID4 PPP4C DYNC1LI2 TIRAP OSMR ZFYVE16 BRMS1L SDC1 APPL1 GCH1 CSPG5 SMIM13 TNFRSF13C TCF25 ESD ZNF687 GOLGA3 SREBF2 PSMA4 EEF1A1 NLK MOAP1 DSTYK RAP1B DDX5 NOL11 SERTAD3 KDSR IRGQ SLC35G3 AJAP1 CBX6 CPSF6 ZNF785 PSME3 UBALD1 CDKN3 MAPK1 ZNF485 AGPAT5 H4C3 OSBPL8 DCAF16 SETD5 TUBB4B BCAP29 ELAC2 CISD1 ILF2 KIAA1549 ARHGEF25 RPL7L1 PWP2 JOSD1 PPARGC1A GHITM KLF2 EYS EFTUD2 TENT4A DDI2 RIF1 CD2BP2 TRAPPC2 PPP1CC JMJD6 TAF8 HSD17B10 SPRY2 GAK EID2B BRD2 FOXM1 PLEKHB1 NEMP1 DNM2 EFNA5 H3-5 RNPS1 WDR6 GRAMD4 FZD5 HEATR1 SLC4A2 DOP1B PRPS1 TGFA RNF40 HIF1A STEAP3 ATP1A1 NSMAF NLRP9 KANK2 HMGXB3 RNF123 LMNB2 GOLGA4 PFDN2 CCDC186 ABL2 BIRC5 C11orf24 APOBEC3C CNOT6 RBM27 VBP1 NOTCH2 MORC3 ATP13A1 REXO1 TMEM184B CERS1 FANCG KHSRP DSG2 ASGR2 SCARB2 IPO7 SAFB LATS2 RNF121 ADAM10 ALMS1 TNRC18 LAMP1 IL6ST CHTOP FNDC3B CHAF1A PPP1R37 NUCLEOLIN ELP1 CYP20A1 CNOT1 GXYLT1 PSMF1 TGFBRAP1 EIF2AK1 CREB3L2 S100A7A ALKBH5 WDR26 HYCC2 PSMB1 COX18 RASA1 AURKA IQGAP1 PFDN6 CCT5 RPRD2 PHF13 RPS5 PRR12 ANKLE2 ORC6 SS18 ATF3 SERTAD2 CREG2 FOXR2 REL IGSF1 DYNLL2 MYH10 TRAF4 STS CCAR1 RTCB ZBTB8B CDC5L LTBP1 R3HDM4 MAPKAPK5 UBAP2L AKAP10 ERGIC2 MEF2D ATXN7 PDLIM1 FMN1 H1-4 ZNF224 ESRP1 AP3S2 AGPS MTHFSD MCU SCD5 PA2G4 PTGR3 CASD1 OPTN SESN3 SRFBP1 CCT7 RBM10 UVRAG TECPR2 ZNF268 PSMG3 TLR3 FAM168B HES1 VCPIP1 LAMC1 RCC2 PAFAH1B1 PRKAA2 NPTN HIP1R RGS5 ALKBH4 NIBAN2 PTPDC1 ELF4 KPNB1 CLSPN COG3 HP1BP3 HNRNPM ASS1 RSPRY1 URB2 NDUFV3 DNAJA3 KIFBP TUBB2B C17orf75 ZNF430 CFTR PNO1 ADRM1 QTRT1 IRAK1 C1GALT1C1 SETDB1 CPEB4 CXCR4 GATA6 RAB7B NECAP1 LILRA2 TSR1 ETFA GRAMD2B TBL1X NIBAN1 DDX56 KIFC1 PROS1 G6PC1 MAU2 EZR CLTC PCGF5 DYNC2LI1 ORAI2 MIA3 AP5Z1 FZD6 EGLN3 IFT172 ACACA SCLY GATAD2B TXNDC15 CLNS1A CD2AP SKI QSOX2 PPIL1 HIVEP1 CNNM4 MTF1 MAPK9 GRTP1 XKR7 KIF22 CYTH2 CDK5R1 PRRC2B KLF10 OTUD6A MCC CCND1 YIPF5 PITX2 STX3 GMPS ZNF532 ZNF850 TTC32 RIOK1 RPS10 CD302 MED7 GOLGA8A ARFGEF2 ZNF174 WDR37 MYEF2 POLR2L GALP RPA2 MAFG GDPD5 RAB8A COPS6 GAPDH PSMD5 KAT2B PPP2R1A SMAD6 NFIB PIK3AP1 NTHL1 ZNF736 AGBL5 NF2 GOLGA8B ZNF622 ZNF354B CORO7 CNEP1R1 P2RY11 BAZ2A MGAT5 ATP7A ITPR1 SH2B3 CCNB1 PPARD H3C4 SMC1A TXNL4A C21orf91 MAP3K4 PER2 RBBP7 DDRGK1 TMED9 RRM1 PDIA4 LRP5 SCML2 FKBP14 THUMPD1 NXN PRRG4 CCDC86 DENND5A EDRF1 NDST1 EPHA7 SGPP1 H2AC18 LAMP2 NOC2L SLC25A36 FBXW7 TMEFF2 IMPDH2 BCL9 AFDN SLC25A33 ATP5F1A HSP90AA1 SLC27A4 ZNF267 ZNF281 PKDCC PFN1 TYMP POMGNT1 CTLA4 ADAM9 CRTC3 SMAD4 RAVER1 NFATC2IP PCMTD1 SMARCA5 H2AC6 SLC39A14 POLR1F KMT5B LPAR1 H3-3B CTC1 CUX1 HS3ST3A1 HGH1 TRAPPC13 NCDN NT5DC3 CEP57L1 STAMBPL1 PITPNA TRRAP THBS1 RECQL RESF1 CBX5 COL4A1 TUBB GBP4 RPL7A NEK2 HNF1B HSP90B1 RUVBL2 IGF1R RNF115 SRPRA SLC6A15 HOXA10 SNRPE TTLL7 MPG SCARB1 BMPR1A ACTN4 STK4 GATA3 STAT3 TMEM239 TMED7 TMEM178B ERAP1 RPL23 OGT RPL3 ACAT2 POLR1G AP2B1 RRN3 ARPIN-AP3S2 GCNT3 ATOX1 FGF2 HLA-E CBFB FXR1 PLCXD2 SNRNP70 DNAJC30 ZBTB10 ATP5F1B KLHL27 TUBGCP2 ADAM28 METTL2B RPL8 EP300 MFSD1 GANAB WEE1 CACFD1 DUSP10 FASTKD1 F8A3 PCNP IL6R DHCR24 TPD52L3 CHST1 CEP85 BCL11B IFT22 RNF128 GOLM1 ZC3H18 KPNA3 MCOLN2 RPAIN MAPRE1 GLS LXN PDS5B CAMTA2 DCBLD2 IL17RA KIF18B UBE2Z FNIP1 GARNL3 RRBP1 ANKS1A DTL FRAT2 DHRS7B ERBIN CAMKV UGT2B17 KCNC4 DOCK9 RAB8B HOXA13 HNRNPUL1 KLHL36 LDHA MAPK1IP1L DDX17 HOXB4 PCNX4 CYCS ARID4B ZNF543 GNAQ DAB2IP MCF2L2 GNPNAT1 AHCYL1 RAB11A RIOX2 RCC1 MBD2 FAF1 MEN1 LRP6 PPP6C MYBL2 ZC3HAV1 MTMR10 SLC10A7 TPM3 DNAJC27 HIPK3 SACM1L CSTF2T PLA2G4F ERO1A TMEM33 PDXK WDR19 RPL27 SAP30BP HOGA1 CCSAP OSBPL2 TRAM2 ARGFX P4HB DNAJB12 ASAH1 TOR1B UGDH H3C2 TTL NHSL1 PPP1R3D EIF2B2 SPATS2L RARS1 ALG14 CYBRD1 USP28 KLF4 RGS16 BSG XRN1 PPCS DLX6 ZNF776 ZBTB25 APAF1 LARS1 ZDHHC21 PTBP1 MAVS KPNA6 MUC21 SRPRB DCAF7 EDEM1 ZNF75A NUCB1 ME2 ENTREP3 OTUD3 GLOD4 AARS2 ZNF277 OGFR SUPT5H MAN2A1 ATXN1 ACTB HMGB1 PCBD2 BTBD7 ESR2 BSDC1 NSFL1C FASTKD5 MKRN2 GOT2 E4F1 SPTLC1 PPIB RXRB FASLG CDK6 ACTC1 BLTP2 PIK3R1 MACF1 CIC UBAC2 MDM4 HAUS1 TUBB3 RPS25 QNG1 SELENBP1 COX20 KIF5B TOB2 NDUFB10 SART3 RLIM GTF3C4 PHTF2 PRXL2C FAU TLE3 SLC25A16 NTPCR RPS15 DENND4B CD226 KLHL11 TNRC6A GABARAPL2 ITPKC DHRS3 WASL RNF103 HACD4 DTWD2 ZNF24 ZNF264 BTAF1 REV3L PEAK1 CDV3 CCNQ RB1 NCAPH TPPP ARCN1 CES2 EPB41L3 NUCKS1 HSPA8 AURKB SWAP70 CARD6 ZNF417 ENTHD1 PKN1 CC2D1B LARP1 PSAP CCSER2 SNX9 RPS28 GUF1 FHIP2B VPS54 TBL2 BMP8A PARK7 RRP9 TSPAN18 MAST3 BRF1 PPP2R5E SLC9A1 AXIN1 FAM91A1 SIK1 GEMIN6 ZNF84 MYO6 NOL4L KANSL3 EIF3K SARAF XPR1 FAM135A KLHL3 IRF1 UPF2 SHC3 OAZ1 UBXN4 SRSF5 KMT2D LIMD1 PPP1R12C PTP4A2 BAG1 ZBTB22 BRCC3 NKX3-1 CD276 CPEB2 TNFRSF10B TULP4 SKIC3 KCTD7 DIDO1 SYNJ1 YIPF4 SMC3 CCDC6 GABPA PGPEP1 TACC1 B4GALT7 PDIK1L POU4F2 GAA TALDO1 FAM20C MRO IBTK KIAA1210 KLF12 XPOT CUL5 LDLRAP1 PFKM PDE4DIP UBE4B MED19 GALNT7 CDK16 RBSN DUSP11 DNMT1 ZNF682 PRR14L GSTP1 C2orf69 NUFIP2 G2E3 RELCH PDCD6IP TEF FBXO45 RAB36 TPRN AGMAT SPRYD4 MYO1D AGO1 KLC2 SH3PXD2A ZNF275 GNAI3 POLR2I EIF4G2 DDIT4 SPTY2D1 SLC26A3 HSPH1 ZC3HAV1L AMMECR1 ZNF629 CRTC2 PRC1 CDC37 IKZF2 PTGES2 GAN KCNC1 SMU1 PLEKHA1 ACAA1 LMNB1 APOLD1 ZNF319 MTMR1 ABHD15 RAB3D ENOPH1 TOP1 LCOR BTF3 SARS2 ETNK1 BMPR2 CHCHD2 TAOK2 XPO1 GIT2 TRMT2B NDRG3 MECP2 C1orf35 MCM7 CLXN CNOT9 TOB1 DCAF12 CBR1 KANSL2 WNT16 NR1H4 DDX23 H1-10 FSD1L TANC2 OR2A4 ZIK1 RPP14 MKNK2 CAPRIN1 FAR1 REST WDR45B ZNF772 RASAL2 CCNE1 FAS FKBP9 FKBPL CDK11A TMEM41A PSMB6 SPEN EEF2 PTGER4 SRF PSMD2 KAT2A EDC4 ZNF721 PON2 POP4 DUS2 ATXN7L3B MBNL1 TOPBP1 TLN1 SOX11 BMI1 XYLT2 KHNYN EARS2 MRGBP H2AC8 FAM222B LHFPL2 GPX3 BFAR GLYR1 ITPR3 PHACTR4 EIF4EBP2 UCHL1 TMLHE AKT1 ANP32E RHEB DNPH1 ZNF317 TMEM44 IPO4 F11R MYH9 EGLN2 DEDD2 IARS2 CBFA2T2 SAMD15 TM6SF1 SEC14L1 SZRD1 PMEPA1 TBC1D9B POR CELF1 TFG EFNB1 MED16 KCTD5 CHCHD5 TP63 MAP1B ZDHHC24 RAB4A RBMS2 TSPAN31 MRPL9 TENT4B ZNF503 EIF5A2 EXOC5 PARD6B IRF2BPL CD69 DSTN SACK1G TMOD3 CXCL12 PAFAH1B3 CRBN TFAM HDAC2 RPL11 CENPM ZNF157 RFFL ARPP19 PITX1 ETF1 U2AF2 SMAP2 VARS1 TTC7B EVI5 BRWD1 ITGA5 PPIC TXLNA HEATR6 PLEKHH3 SPCS3 ANKIB1 DDX6 PHF12 ANKH MLLT10 RPS8 IFT54 EPHA4 STEEP1 MCM3 SF3A3 HNRNPF RPL39 SESN2 ELFN2 INSIG1 NACC1 NARF MFN2 DDX3X PABPN1 OPA3 ATP2B4 TRIM59 C1orf174 RPL9 MLF2 ARHGAP5 DOCK4 HOXA5 SOCS6 YIF1B GNG7 RAD51 ZNF551 CNOT2 UCK2 NPLOC4 CCDC181 ATAD3A PXN PAIP1 GNB2 EBP ELOA ZNF703 SETD1B CPLANE1 MCCD1 SEMA6D ERGIC1 PHLPP1 TANK CDC42SE1 BLTP1 BTG2 ZNF701 PLEKHA3 CKB NPM1 ADAM17 PAX9 ZNF117 TCHP MRPL3 H2AC12 SLC7A11 PURB ITGB8 ATP2A2 POTEG PIGM DHTKD1 SGK3 SLC12A4 CACUL1 BMAL1 ACLY IKZF1 BAHCC1 TOM1L1 ELOVL6 GSK3B SLC20A1 MRPS21 IFITM1 NMD3 TMUB1 TNFAIP8 GRAMD1B GOLIM4 TIMCC RPS23 NEK6 VCAM1 ST7L KIF20A ZEB1 OTUD7B HNRNPA2B1 BICD2 WDR81 SMAD7 COA7 BMAL2 RHOB FASN PLCG1 ADAMTS1 NUP43 ALDH9A1 CLIC1 MED29 CCL8 PRELID1 EIF3I UBE2R2 MAPK8 IK GTF2F1 NDUFA5 MIGA2 RNMT MAP2K1 DAZAP1 SCAF11 GTF2A1 SHMT2 GGCX VMA21 ZNF134 ARSJ SLC6A8 XTBD1 RPS14 BAK1 ASNS EIF2S3 CHCHD10 INCENP RAD23B STK25 LMAN2 DOT1L HS2ST1 NAPRT CD180 TPT1 SERINC1 CIT SSR1 FOXJ3 AGO4 CDK9 NFKB1 FUT4 CBS SLX4 CNOT4 STAT2 QSER1 CFAP263 JAG2 LSM7 SV2A MINDY2 TEAD1 SELENOT GPHRA DUSP5 EIF4EBP1 RNF2 CD59 TMEM170A GGA2 TTC5 C12orf57 DIAPH1 MRPS34 PDIA6 SHOC2 FTSJ1 SNF8 PSMC3 HNRNPLL SMARCD2 ADD3 SHPRH ZNF426 C5orf24 ARRB1 COL18A1 SCAMP2 FLYWCH1 CASKIN1 PSMA7 CRLS1 CA5B HDGF AEN GATAD2A TOR1AIP1 DDAH1 DIPK1B DMXL1 SNX10 NUP205 TCOF1 DCAF4L2 BCAT2 CTTN MYC CKMT1B TMEM161A PDAP1 RSBN1 NUGGC TEX10 PTPN11 CTNNBL1 TERF2 SLC25A38 MAML1 HMGB2 ABHD2 MYLIP TKT TFPI NADK FLCN PIP5K1C ATF7IP RBX1 RORA BASP1 CIDEC VPS4B CCDC149 KLHL15 PPP6R2 COX4I1 CDK1 ZNF253 GRK2 SURF6 TSC1 MRPL32 POFUT4 ZIC5 SYNPR ZNF669 MCFD2 LETM1 ENO1 KLF3 NAA25 USP10 UBR1 MAP4 FBN2 CMPK1 ZNF598 TAX1BP3 BTLA COPG1 LAX1 USP31 LDLR MRS2 EPM2AIP1 MYH4 JMJD1C C2CD4A METTL16 DYNLL1 EMD SOD2 RBFOX2 RAD21 SMAD3 LRIG1 HSPA1B ARF1 BLMH MLX RNF38 FBXW2 HCFC1 FNBP1 ITPRID2 DENND6A CBX2 HRG BAZ2B LONRF3 NLE1 SLC3A2 ZFC3H1 FCSK SF3B3 PSMD3 SCYL2 DYNLT3 SRRT INO80C DAND5 LY6G5B RPSA2 SUPT7L STMN3 AMD1 LPIN1 PIK3CD IL1RAP DDX39A RANBP6 ORC5 NUP155 C6orf62 NFE2L1 IER3IP1 FKBP1A ZFYVE26 MYZAP PCBP2 CDC20 CYP4V2 ANXA11 FOXO3 LRRC27 PEX26 ARID1B SOX4 ETV6 MINK1 RPL13A SERP1 CCNI ZDHHC5 BCL9L ZNF17 TRIO TMF1 POLQ DBT KIF1B KDELR1 GTF3C2 KPTN HECTD1 PTPN13 USP9X LRRC37A2 G3BP2 GM2A COL4A2 AUP1 ATAT1 ZNF507 HNRNPA3 DCTD MKI67 AHCYL2 TRIM36 ZNF550 ELOB KIF1A MFN1 ATP5PF HMGN2 UBE2H CDC6 TLR10 METTL2A TRIM28 KLHL18 NIPSNAP2 MC2R TSNAX WRNIP1 FOXN2 PGAM4 SLC25A3 GULP1 CPEB3 SIN3B POLI RHOT2 H2AC17 MYL6 EHBP1 MYBBP1A NSD2 POLE STAG1 LASP1 MYH1 ACADS SASH1 EIF1 STT3B SLC7A1 ZNF383 PYGL UHMK1 BAG6 CDC27 DNAJB9 TGFBR2 NUP210 WDR1 ELOF1 RPS24 ARL6IP1 TUT1 HMGA2 E2F3 ZCCHC2 ARHGDIA ZNF282 TUFM ZMYND8 SLC25A12 UQCRFS1 RNF4 EIF3B FLNB WDR83OS BID NBR1 MEF2C PTPN12 CHUK KATNIP HSPBP1 SHISA5 BCAT1 PTPN14 SSRP1 POFUT3 ZNF695 YBX3 CELSR1 THUMPD3 FAM3A HSP90AB1 CTSB ZFHX4 TMCC3 PTPRJ ERH TENT5A ZSCAN16 ZNF138 MDM2 LMBR1L HAPLN1 NPY4R INSL4 PTEN ATXN2L PIP4P1 SERINC3 SSX2IP SLC25A44

Column: FEB2-593-2574-s001.xlsx-Supplementary_Table_2-Gene
Genes (1405): ACTN4 DDHD2 FAXDC2 CCND1 SGTB DCAF10 UBE2W TRAM2 HNRNPK DDX17 HGS RACK1 SCD NREP MAP3K1 ABCC9 BCLAF1 TWF1 PRKCA GLG1 ANKRD36 SUPT4H1 SNX24 SURF2 H4C4 TMTC3 NFAT5 TENT5A IRF2BP1 ATP11B DLG1 MYO9A POLR3B CRYBG1 CLEC4D FNDC3A ZNF326 STRN3 NEDD9 RGL2 LPGAT1 CSNK1G3 PGAM1 RAPH1 CASP2 CERS6 SFXN1 CLCN5 CHIC2 PFKFB3 HS3ST3B1 FASLG MMD DSC2 MORF4L1 TOR1AIP2 VASH2 PER3 FAM209A SAMTOR CEBPB TPM1 DCAF8 INTS7 ELAVL4 ERP44 OTUD1 PHF20 ZC3H15 HSD17B4 ZCCHC3 NCKAP1 KLHL28 MITF RRAGC ARL5B ITGB8 CCDC34 HOXA13 GTF2I TNRC6B FAM193A CDK6 PELI1 HIF1A ABHD14A-ACY1 RO60 DIP2A HAPLN1 PPIF ZFYVE16 ZNF529 NBPF3 SNAI3 MEF2A ATXN1 CORO2A PTPDC1 PSMB5 TENT4B PON2 PPIC ARK2N TGFBR3 ACBD5 LOX EDIL3 DNAJB11 PDGFB IL1B SPMIP4 TLR4 LATS1 MED9 GLDN SLC1A1 DNM1L YES1 WDR7 TASOR2 NIPA1 ESYT2 NIN E2F1 FOXN3 CDC25A CNNM3 SLC30A10 ABCD1 KCND3 VPS13A KDELR1 LONRF2 CTSB COL4A5 KIAA1671 SPPL2A TRAPPC2 COLEC10 SETD2 FJX1 ZNF473 SMIM12 TAP1 PPM1L ARF4 AQP4 FGF12 MEN1 GXYLT2 RECK RAB6A USP34 ZMYND8 MSLN FAM222B VEGFA SERPINH1 BTBD3 HOXA9 PPFIA4 TSPAN14 ANKRD28 MRPS35 PTGFR ACTR2 ILF3 IFNG SLAIN2 FYRD1 CASTOR2 TBX21 IFTAP MTHFD2 TDG SPATS2L EDRF1 DOCK4 TERF2 KMT2A DNMT3B E2F3 ARL15 TESK2 RAB35 TUBAL3 SPPL3 BBC3 IL6ST BFAR IRGQ ATXN10 OIP5 SLC25A13 TCEANC2 RDH11 MTPN EIF4G1 TMEM132A IP6K1 MMP15 GPR156 TNFRSF10B RTN4 SMC1A CA5B AKIRIN2 MGA JPH1 FBN1 MOAP1 ADSS2 SH2D1A TMEM170B SPARC COBLL1 PTEN LYRM7 CCDC6 PUM1 NR2C1 MTFR1 CCR1 TUBB2A WWTR1 HECTD1 GOLGA7 ARID4A STX2 DOCK7 MAP2K6 NT5C2 DCAF11 CHL1 EIF5AL1 HP1BP3 ATF2 TSKU NAA30 DEK BTBD7 RALGPS2 HMGA1 VPS26A PTBP3 EGR2 BRWD1 WSB1 TRIM71 DUSP2 FKBP5 SNX7 MMGT1 DEPDC1 RNF6 GSK3B SERPINA4 TAF5 COL4A6 MEF2D ANP32A HYCC2 PPM1D PIAS3 THOC2 NAA40 ZFP36L1 LGR5 GNE CBX2 EEF2K LMBR1 ATF3 NUP43 S100A11 OSBPL3 FDXACB1 CDKN1A PBRM1 PROM1 ANKRD13C SLC16A10 SPG11 WEE2 GRPEL2 PSMD11 SLC31A1 ASRGL1 NPTX1 MSANTD4 FREM2 SS18 SPIN1 TMED4 GNB4 ENAH FZD4 ZFP91 CBY1 ZNF682 GPD2 TOPORS TSNAX CHML SLC35F5 POLR1F PREPL DCTN4 SLC7A9 KAT7 SREK1 KRIT1 TAF1 SGMS1 PMS2 IRF1 TCF21 GINM1 RUNDC3B MEGF9 BCL2 SLC30A6 B4GALT3 MAN1A2 RPS6KA3 EPHX2 KLHL24 CENPQ DUSP8 NSD2 CTC1 NSUN2 CDON KLF4 SKP2 MIDEAS RHOQ GAPDH TFAP2C EMP1 ZNF264 ELOVL7 TAB2 TSEN34 FOXO3 GOLGA5 RTL6 RPS29 CPEB2 RFX7 KLF5 FAM217B CKAP5 RAB40C TET2 SLC9A6 EDEM3 ITPRID2 OSBPL1A KIF5B FMNL3 SEC23A PTPN23 KAT6A CCNG1 ZNF185 TESPA1 SEC63 CCL22 RAB39A CLDN1 HDGF PURG CNN3 PANK3 BCL10 SCARB1 CEP97 R3HDM4 EPM2AIP1 HERPUD2 DDX3X TTC33 USP5 SYCP1 MCFD2 CCNT2 GID4 SERPINI1 PAQR4 YAE1 TPRG1L TCL1A RNF185 ANGPTL4 RAD51 SMNDC1 BOC IL12A ZNF35 WSB2 MEIS1 ZFPM1 FIGN RHBDD1 PYM1 KAT2B ALKBH5 IL32 UBE2Q1 TIAM1 DDX21 AK4 MBD4 NAP1L2 ST6GAL1 DTX3L MAP3K2 TRIB3 TLCD5 NOTCH2 GNAQ PSMA2 COL6A3 MT-CO2 LRRC32 NKIRAS2 ACSL1 TMEM147 MGAT4A ZBTB34 OSBP ORC4 MMP24 MIGA1 B3GNT5 XK RNF20 SLC6A6 PHACTR2 GFI1 ZMYM2 NR2C2 ZNF217 EXOSC2 DNAJB4 MYD88 FGFRL1 PHF19 C9orf72 KDM2A KANSL3 LIFR TMEM170A SET COPG1 RGS2 UGT2B17 SESTD1 PPP1R14C LAMC1 TIPARP CPS1 CSRNP2 DMD KNL1 MDM4 SLC29A2 ATAD2B PDGFRA PURA PTPRJ SIRT1 BTG2 THAP9 ZNF678 ITGAV ANKRD46 MTAP C2 SUZ12 PRDM16 RPL22 FANCI CCR7 UQCRB SPRY4 FBRS TNFRSF10A ZYX MTUS1 TAS2R7 PRPF38B WASL RPS19 FMR1 COX20 RAB22A NEFH ZNF24 PPP1R2 TRIM37 HOXA7 ISG20L2 INSIG2 HECW1 PER1 COL21A1 PRY TNKS PPFIA1 FGG PALS1 CLU JADE1 PHF12 BMI1 RAX MBD6 CAMTA1 RPS7 PLAT PM20D2 THBS2 ACSL4 SEC31A WFS1 PRICKLE2 SATB1 SOCS6 TMPO CBX4 CDK2AP1 TOP2A GAPVD1 KRTAP4-5 FZD7 HOXA10 WNT4 WDR33 DYNC1H1 PIGS ZEB1 TP53INP1 COL4A2 UBE2N DNAJC16 AFF1 ZNF850 ASXL2 NR2F6 FOXN2 SIK2 REEP3 ID3 ELAVL1 RNF138 TMED7 PFKFB2 RMND5A RNF38 CECR2 USP7 NBEA RPRD2 RAB30 HPGD MAZ JAZF1 POMP PCMTD2 HPS5 ZNF676 FERMT2 FAM20B GOLGA1 PROSER1 MMP9 FYCO1 BMP1 CHRNA6 HUWE1 SLK SNX30 SYNM RESF1 FNBP1 NFIA FRAT2 RAET1L RTL8A RAB5B PODXL LRRC59 DERL1 PPP1R9B HIPK3 DDX39B ICOSLG CCND2 IGF1R NSD3 TENT4A JMY DYNC1LI2 RABGAP1 PSTK SRRD KIAA1191 KIF5A UCK2 SH3GLB1 MKLN1 GDNF TICAM2 SNTN PSMD12 AGO2 BACE1 PALLD PGK1 SYNE2 COL2A1 ATP8A2 DAG1 PRKAR1A LARS1 STXBP5 PRKCE RNF19A MRM3 OXTR GOLGA4 DNAJB6 APOLD1 ATG9A ACAT1 SNX16 TNFAIP3 NCK2 FREM1 SPRTN DNAAF9 TPD52L2 PAG1 CDK19 ZMIZ1 PDHA2 FBXO21 PDGFRB ARHGEF2 MESP2 ADAM12 B4GALT5 COL4A1 BAK1 IL31RA SLC17A5 USP37 MIPOL1 GLCCI1 YY2 TRIM33 EML4 STK17B KLK2 PRMT5 RSPRY1 ETNK1 DOCK6 MYCBP2 PRKAA1 ATP2A2 INPP5A RFFL PTAR1 RP2 RUFY3 FMOD PPT1 C1QTNF6 CYP4V2 ZNF608 ARHGAP21 AKAP9 COL5A3 TMEM237 HSBP1 NUFIP2 DDAH1 TGFBR1 PTGR3 NSFL1C TIMM44 RASGRP1 NETO2 BNIP2 LDAH SMG1 SRSF10 WIZ PLPBP POLI ZCCHC14 VPS36 ZFP36L2 SOX5 UBR5 ALMS1 ACBD3 WDR26 LAMC2 TRIM2 NTF3 NIPBL CCSAP IREB2 WHAMM HNRNPDL SOX2 TET3 SOWAHC RAC1 BDH2 FBXL2 MOXD1 VPS52 VHL SMARCC1 MON1B MROH7 PIK3CG MAP2K3 NCAPG AFTPH ATG16L1 DOCK5 PARP9 BMP8A CTNNB1 ZBTB47 FSCN1 MALT1 SLC25A46 FILIP1L RCC2 EVI2B AP3M1 ZNF286A METTL15 PHLDB2 MTHFD2L C12orf76 PPP1R12A TRIM38 HSD17B12 DDX55 SLC35F6 BMPR2 PATZ1 PCDHGA10 REST FBXO3 OTULIN CCN1 PARP2 SGK1 ABCG2 PATE2 FAM3C PEX26 TNS3 ZBTB10 C21orf91 PRKAB2 SCRN1 RRM2B PTX3 RSF1 SLC39A1 BRMS1L DAAM1 PPARD ESR1 ZNF207 GK5 RTL8C CBX6 ARHGEF12 HMGCS1 RPL7L1 USP6NL BASP1 MTSS1 USP47 ENTPD1 CNBP RICTOR EGLN1 INSIG1 COL15A1 ATXN1L PRPF39 WNK3 MUC1 SASH1 FZD5 SLAIN1 NASP FGA KCTD15 NFIB ARL14EP WNK1 CCDC14 COMMD2 SPRY2 SOCS5 SLC39A9 GTF2A1 PFN1 DDR2 SLMAP SCAMP1 HMGB1 AGBL2 EIF4EBP2 XRCC1 PHF20L1 MBNL1 AMER1 UBE2D4 KLHL27 FRS2 TMEM209 GNB2 MXD1 TUBGCP5 EGFR MORC3 EEF1A1 TLR3 SESN2 DSE RAPGEF6 NUS1 ITSN2 MRFAP1 STUB1 PLAG1 PDSS2 AKT3 PPY BCAT1 NUBPL LRRFIP1 ABCB1 EIF2S1 SLC26A2 KMT5C TRIM59 PRR14L ZNF587 SOX12 TPSG1 HMGCR EXOC8 STAT3 TIMP3 CEP68 THBS4 ENTR1 COPA RASEF BCL6 MMS19 CLIC4 KBTBD7 ZBTB8A DDX46 HOXA5 EDEM1 GPC4 ACY1 CIT ULBP2 MGLL MAPKBP1 TRIM4 ZNF460 CXCL10 ZBTB20 YTHDC2 ENPP2 TGIF2 PCDHB14 TSLIG3A ATXN3 SYPL1 AGAP1 FUBP1 TMEM59 ATG7 FAM171A1 JUN LRTM1 ALK CALU DCP1A MYC MSH6 IL6 SMN1 PIGN PROK2 TM9SF3 CUL5 CLOCK TARBP1 PARP1 STRBP COL7A1 ZYG11B CSNK1A1 ATMIN DMTF1 YWHAH LRP6 NEK1 ALAD RIOK3 PHAF1 PER2 TGFBI PSME4 SLC2A14 SIGLEC10 MTCH1 SPTLC3 COL3A1 RPS23 KIF1B SCAF11 SRXN1 YOD1 CEP152 LRP10 BDNF ASH1L SNRK STAG2 BTN3A3 ZFAND1 PGRMC2 RNF11 MRAP2 ABCE1 NUMB FBXO11 SEMA5A OLR1 GOLT1B SYNGR2 CLTA CCDC9B PNO1 HMGB3 MFSD8 TSPYL1 KIAA1549 SAR1A CSRP2 OSR1 SPIN4 CAND1 GLCE RAI14 IFNAR2 NCSTN FAM53C RHOB PLPP1 AKT1S1 EIF1AX KDM5A FEM1B PPP2R2C SCAF8 ATP2B4 BRCA1 MIB1 TNPO1 FKBP14 CTNND1 PPIL4 HTR1B SNAI2 SCYL3 DCAF12 CDC42 PTPN3 ZNF701 SOCS4 EEIG2 TIMP1 RAB2A LASP1 CSGALNACT2 KDM5B RB1 NHLRC3 ELOVL4 AUTS2 PIK3C2A KCTD12 CGGBP1 EXOC5 TNFRSF11B BOD1 GABRB1 S100B PITHD1 YWHAG LAMP2 HNRNPH1 SLC16A1 MKNK2 AGO4 PLD1 UBR3 SUCO ZBTB5 FAS CDC25C PHIP U2SURP COL5A2 AGTR2 CRH MGST1 MRTFB SP1 WHR1 ZBTB38 TPT1 NUP50 XIAP PLOD3 RAB6C COX7A2L WWP1 PLEKHA1 HDAC4 SOCS1 CYBRD1 TP53BP2 MATCAP2 KDM6B MED1 DNMT3A SNRNP48 MPLKIP HSFY2 PSMD9 PCBP1 SGK3 VSIG1 PLEKHA2 P3H1 ODAPH LCORL NFIC ACER2 TMEM245 TRPM7 SMARCA4 MMP2 ARL6IP6 PLEKHA8 LCOR ETNK2 GP5 MYEF2 EDC3 MSH2 HNRNPA1 SECISBP2L ADGRG2 BAG4 PDHX RAB11FIP2 PCDHGA2 GARIN1A TFG PRY2 ISCU FLVCR1 MTMR12 CDC23 PBX1 ARMCX3 DYRK3 ZNF236 VAPB PDGFA SYT4 COL1A1 CD274 SLC25A25 TAOK1 CDC42SE1 ELL2 LIMCH1 PURB TIMCC AFF4 LOXL4 FOXP3 PITPNC1 PDCD4 MRGPRX1 CNOT6 RASGRP3 ZRANB1 FGB GNAS TRIM36 COL6A2 CNTRL CALD1 NID1 CCL20 TGFB1 TBX4 DPY19L4 TMEM101 PCGF2 MANBAL LPP EPHA4 ERBB2 DENND6A MDM2 NUDT8 TNRC18 PKD2 PIGX IPMK EFNB2 LRRC57 CTNNBIP1 PPP1R11 LIN7C LNPK C4BPB ATF7IP IFIH1 AKR1B10 APPL1 FOS SIK1 HMGA2 GDF5 PAK4 SFPQ NNT TUBD1 SLC37A3 SIRT2 FAM177A1 ECT2 MORF4L2 INCENP ABCD3 ABCA6 C5orf24 STAM FBXL17 CASP8 KLHL42 BACH2 WWC2 ATP2B1 RGS5 SRPK2 RIPOR1 ACACA INPP5F ICAM1 ZNF45 TRAF7 KBTBD2 SESN1 GAS2L3 TWSG1 AP1AR GATA3 CRAMP1 ATF5 CD47 FBXL13 EFHD2 AKT2 PTP4A1 PDGFC MRPS10 MARCKS TMX4 GINS2 CALCOCO2 REV3L KRAS PAN3 JADE3 SERPINB5 PKNOX1 SLC7A11 DDX6 DOCK10 COL10A1 PDGFD DUSP10 IRAK1 PPP1R15B CPE NFKB1 IRF2BP2 KIFAP3 FZD6 KLHL15 DNMT1 CCNJ TNRC6A DTD1 DDIT3 FICD APC AGGF1 IFT38 ECI2 CD276 IL1A TBL1XR1 LIMS1 RLF PITPNM3 CNIH4 EIF4A2 KLHDC3 CDC6 COL1A2 CCNA2 ADNP2 GPD1L TRIM72 PTPN9 GLRX3 RELA PHTF1 PIK3R1 C11orf16 ROCK2 FOXO1 BCL7A RBM27 EIF5 CWC25 NCOA3 TIPRL SRSF11 SACM1L TGFB2 H3-5 HIC2 NAV3 MTMR9 CEP192 PTPN14 DOT1L YWHAE PRRC1 CAPRIN1 SIN3B RSL24D1 CSNK1D SLC35E1 ITGA6 TSPAN6 ZNF292 EPM2A MCL1 STX6 B3GALNT1 YME1L1 TRAPPC3L CLIP4 DYNLT1 RPS4X IMPDH1 SERAC1 MEF2C CADM1 LOXL2 TLCD4 TIFA TP63 GPAM DICER1 CDCA4 S100A16 SLC5A3 TGFB3 IGFBP1 COL5A1 UTRN RHO ZNF532 EVI5 KLF9 KIAA0232 IVNS1ABP TGIF1 UGGT1 CALM3 NAA50 CCDC117 PPP1R13B ZNF367 SETD1B FRK QTMAN RNF103 WNT5A KBTBD6 TET1 LAMA2 EREG IFRD1 BMAL1 ITPR3 SH3BGRL3 CDKN1B E2F2 JAG1 CDC14B PPARA ITGB1 RASA1 RPE MYCN BCKDHA ADNP ZNF667 REV1 CCL1 ATRX CD163L1 BACH1 SECISBP2 APAF1 SAMD5 ARHGAP12 FLII REL TSHZ3 STOML3 RNF111 BCL11A NFATC2IP NKTR CPEB3 MKI67 CREB5 VPS54 CDV3 TNIP3 CEMIP2 CREB3L2 HSPA1B MON2 SMAD3 SMAD7 PTK2 TBC1D13 CLDN12 ADO AMFR CALM1 ADPRHL1 IARS1 RAB11FIP1 RNF170 DAXX ZFX OTUD4 ADCY6 ARL10 SOD3 MAP3K3 TGFBR2 SGCB TXNDC16 LYRM4 BAZ1B GRN
